Paper: PMC3867202
Source: Rummagene, which extracts columns of genes from supplementary tables. Genes are given as human symbols even where the study used another organism, and not in the table's order.

Column: v1.xml-Table_1-Gene_symbol
Genes (11): ANKK1, ARRB2, BDNF, DRD2, GRIN1, GRIN2A, NGF, NTRK1, NTRK2, OPRM1, POMC
